Gene lists read by software from the paper's tables and supplementary files (Rummagene). Names were converted to human gene symbols, whatever the organism studied; row order is not kept.

Genes (2184): AAMDC, ABCA10, ABCB4, ABCC2, ABCE1, ABCF1, ABHD1, ABHD11, ABI3BP, ACAA1, ACAA2, ACADM, ACADVL, ACAP1, ACAP2, ACAT1, ACBD3, ACBD6, ACER3, ACIN1, ACOT13, ACOT8, ACP1, ACRBP, ACRV1, ACTR1A, ACTRT3, ACY1, ACY3, ADAD1, ADAM15, ADCY4, ADD3, ADIG, ADIPOR2, ADIRF, ADRM1, AGER, AGPAT3, AGR3, AHSP, AIDA, AIF1, AIFM2, AIG1, AIM2, AIMP1, AK1, AK7, AK8, AK9, AKAP1, AKAP4, AKAP9, AKIRIN1, AKNAD1, AKR1A1, AKTIP, ALAS2, ALB, ALDH2, ALDH3A1, ALDH7A1, ALDOA, ALDOB, ALG1, ALG5, ALKBH7, ALLC, AMDHD2, AMZ2, ANAPC10, ANAPC11, ANAPC15, ANAPC5, ANKRD12, ANKRD35, ANKRD42, ANKRD7, ANO6, ANP32A, ANP32B, ANP32E, ANTKMT, ANXA1, ANXA2, AP1S3, AP2S1, API5, APLP2, APOA2, APOC1, APOC3, APOD, APOE, APPL1, ARB2A, AREG, ARFGAP3, ARHGAP15, ARHGAP17, ARHGAP18, ARHGAP29, ARHGEF6, ARID4A, ARID4B, ARID5B, ARL13B, ARL2BP, ARL3, ARL6IP4, ARL9, ARMC3, ARPC1B, ARPC2, ARPC3, ARPC4, ASB12, ASL, ASPH, ASPN, ASPSCR1, ASRGL1, ATAD1, ATAD2, ATF3, ATG16L2, ATG3, ATP1A1, ATP2B1, ATP5F1D, ATP5F1E, ATP5IF1, ATP5MC1, ATP5MC3, ATP5ME, ATP5MF, ATP5MG, ATP5MK, ATP5PB, ATP5PF, ATP5PO, ATP6V0B, ATP6V1C1, ATP6V1C2, ATP6V1G3, ATP8B4, ATRAID, ATRX, AUP1, AURKAIP1, AXDND1, AZIN2, AZU1, B2M, B9D1, BAG6, BANF2, BANK1, BAX, BAZ1A, BAZ2A, BAZ2B, BBOF1, BBS5, BBX, BCAM, BCAP29, BCCIP, BCKDHB, BCL2A1, BCL2L12, BCL7C, BCLAF1, BDP1, BET1, BIRC2, BIRC3, BIRC5, BLOC1S1, BLVRA, BLVRB, BNIP2, BOLA2B, BOLL, BPGM, BPHL, BPI, BPIFA3, BRD7, BRD8, BROX, BSCL2, BSG, BTBD16, BTBD9, BTF3, BTF3L4, BUB1, BUB3, BZW1, C2CD3, C3, C4BPB, CA4, CABYR, CACUL1, CACYBP, CADM1, CALCOCO2, CALCRL, CALD1, CALM1, CALM3, CALML4, CALR, CALR3, CAMP, CAMTA1, CAPG, CAPS2, CAPZB, CARD19, CARHSP1, CAST, CATSPER3, CATSPERB, CATSPERT, CATSPERZ, CBX5, CC2D2B, CCAR1, CCDC107, CCDC136, CCDC146, CCDC150, CCDC157, CCDC158, CCDC167, CCDC171, CCDC175, CCDC178, CCDC179, CCDC18, CCDC181, CCDC183, CCDC188, CCDC192, CCDC25, CCDC28A, CCDC30, CCDC34, CCDC38, CCDC39, CCDC57, CCDC62, CCDC66, CCDC7, CCDC82, CCDC83, CCDC91, CCDC97, CCHCR1, CCL14, CCL15, CCL19, CCL21, CCL27, CCL5, CCNA1, CCNA2, CCNB1, CCNB2, CCND2, CCNL1, CCPG1, CCS, CCSER2, CCT2, CCT5, CCT6B, CCT8, CD160, CD19, CD2AP, CD2BP2, CD37, CD38, CD3D, CD3G, CD44, CD46, CD47, CD55, CD58, CD63, CD74, CDC123, CDC14A, CDC20, CDC25C, CDC27, CDC42, CDC5L, CDCA2, CDCA3, CDCA8, CDH16, CDHR2, CDHR5, CDK16, CDK5RAP2, CDK7, CDKL3, CDKN1C, CDKN3, CELA1, CENPE, CENPF, CENPH, CENPT, CENPU, CEP112, CEP128, CEP164, CEP170, CEP20, CEP350, CEP41, CEP44, CEP57, CEP57L1, CEP63, CEP70, CEP85L, CEP89, CEP95, CETN2, CFAP119, CFAP144, CFAP206, CFAP210, CFAP263, CFAP36, CFAP45, CFAP46, CFAP53, CFAP58, CFAP70, CFAP91, CFAP97, CFD, CFDP1, CFH, CFP, CGA, CHCHD1, CHCHD10, CHCHD3, CHCHD6, CHCHD7, CHD1, CHD2, CHD9, CHEK2, CHID1, CHIT1, CHKB, CHMP2A, CHPT1, CHRNE, CHURC1, CIAO2B, CIAPIN1, CIB1, CIBAR1, CIMAP1B, CIMAP3, CIMIP2A, CIMIP4, CIRBP, CIRSR, CISD1, CISD3, CKB, CKMT1A, CKS2, CLASRP, CLDN18, CLDN19, CLDN7, CLEC1B, CLEC5A, CLGN, CLIC3, CLK4, CLPB, CLU, CLXN, CMC1, CMTM2, CNBP, CNIH4, CNOT10, CNPY2, CNTD1, CNTLN, CNTRL, COL1A2, COL22A1, COMMD1, COMMD6, COMMD7, COPE, COPS3, COPS5, COPS6, COPS9, COPZ2, CORO1A, COXFA4, CPA1, CPA2, CPAP, CPB1, CPNE3, CPQ, CPT1B, CPVL, CRBN, CRELD2, CREM, CRIP1, CRISP3, CRYBB1, CRYZL1, CSDE1, CSF2RA, CSNK1A1, CSNK1D, CSNK2B, CSPP1, CSRP2, CST3, CST6, CST8, CSTB, CSTL1, CT83, CTNNA3, CTNNBL1, CTRB1, CTRC, CTRL, CTSC, CTSH, CTSW, CUTA, CUX1, CXCL11, CXCL12, CXCL17, CXCL8, CXCL9, CXXC5, CYLC1, CYLC2, CYRIB, CYSTM1, CYTH2, DAB2, DAD1, DALRD3, DAPL1, DAXX, DBF4, DBI, DCAF8, DCN, DCP2, DCTN3, DCUN1D4, DDA1, DDAH2, DDRGK1, DDX1, DDX17, DDX20, DDX24, DDX25, DDX39A, DDX39B, DDX4, DDX46, DDX5, DECR1, DECR2, DEK, DENR, DERL3, DESI1, DEUP1, DHDH, DHPS, DHRS7, DHX29, DHX32, DIDO1, DIXDC1, DKKL1, DLGAP4, DLGAP5, DMAP1, DMKN, DNAAF11, DNAH14, DNAH6, DNAH8, DNAI3, DNAJA1, DNAJB1, DNAJB12, DNAJB13, DNAJB6, DNAJC15, DNAJC17, DNAJC19, DNAJC21, DNAJC3, DNAJC4, DNAJC5B, DNAJC7, DNAJC8, DNAJC9, DNALI1, DNASE1, DNASE1L3, DNMT1, DOCK10, DPCD, DPEP1, DPM1, DPP4, DPP7, DPT, DPY19L2, DPY30, DRAM2, DRAP1, DRC1, DRC11L, DRC12, DRC8, DRC9, DRG1, DSTN, DTNB, DUT, DXO, DYDC1, DYNC1I2, DYNC2LI1, DYNLL2, DYNLT1, DYNLT2, DYNLT2B, DYNLT3, DZIP1, EAF2, ECI2, ECM1, ECSCR, EDF1, EEA1, EEF1A1, EEF1B2, EEF1D, EEF1G, EFCAB5, EFCAB6, EFCAB9, EFHB, EFHC1, EHBP1, EHF, EIF1, EIF1AX, EIF1B, EIF2AK1, EIF2AK4, EIF2S3, EIF3A, EIF3C, EIF3F, EIF3G, EIF3H, EIF3I, EIF3K, EIF3L, EIF3M, EIF4B, EIF4E, EIF4G2, EIF4H, EIF5, EIF5A2, EIF6, ELANE, ELAPOR1, ELOB, ELOC, ELP5, EMC9, EMCN, EMP2, EMP3, ENKUR, ENOSF1, ENSA, ENTR1, EPB42, EPCAM, EPHX1, EPRS1, EQTN, ERCC1, ERGIC3, ERICH1, ERICH2, ERICH3, ERLEC1, ERP44, ESD, ESPN, ETAA1, ETFA, ETFB, ETHE1, EVI5, EWSR1, EXOC5, EXOC7, EXOSC1, EXOSC7, EXOSC8, EXOSC9, EZH1, EZH2, EZR, FABP1, FABP12, FABP3, FABP5, FABP6, FAM107B, FAM111A, FAM120B, FAM161A, FAM161B, FAM162A, FAM177A1, FAM186A, FAM186B, FAM187B, FAM216A, FAM221A, FAM221B, FAM227B, FAM228A, FAM229A, FAM229B, FAM25A, FAM3B, FAM50A, FAM76A, FAM81B, FANK1, FAR1, FASTK, FASTKD4, FAU, FBL, FBLN1, FBXO9, FCER1G, FCGRT, FCN3, FDPS, FDX1, FERMT2, FHAD1, FHL5, FIBP, FIS1, FKBP11, FKBP1A, FKBP2, FKBP3, FLACC1, FLT1, FLT3LG, FMO2, FNBP1L, FOS, FRG1, FRMPD1, FSCN3, FSIP1, FSIP2, FST, FTH1, FTL, FUCA1, FUS, FXN, FXR1, FXYD1, FXYD2, FXYD3, FXYD4, FXYD5, FYB1, FYRD1, FYTTD1, FZR1, G2E3, GADD45B, GALNT3, GALNTL5, GALT, GAMT, GAPDH, GAPDHS, GARIN1A, GARIN2, GARIN5A, GATA1, GATC, GCA, GCC2, GDPD1, GDPD3, GGN, GGNBP2, GGT1, GHITM, GK, GKAP1, GLIPR1L1, GLIPR1L2, GMFG, GMNN, GMPS, GNB1, GNG5, GNGT2, GNL2, GNL3, GNMT, GNPDA1, GNPTG, GOLGA1, GOLGA4, GOLM2, GON7, GORASP2, GOT1L1, GPAA1, GPATCH4, GPCPD1, GPI, GPR160, GPS1, GPS2, GPT, GPX3, GPX4, GRAMD1C, GRB2, GSG1, GSK3B, GSKIP, GSN, GSPT1, GSTK1, GSTM3, GSTO1, GSTO2, GTF2A1L, GTF2A2, GTF2F1, GTF2H1, GTF2H4, GTF2H5, GTF2I, GTF3A, GTSE1, GTSF1, GUCA2A, GUCA2B, GUK1, GYPA, GZMA, GZMM, HABP4, HAGH, HAO2, HAX1, HBEGF, HBQ1, HCST, HDAC11, HDAC2, HDLBP, HEMGN, HEXA, HEXB, HIGD1B, HIKESHI, HINT1, HINT2, HIP1, HK1, HMBOX1, HMGB1, HMGB2, HMGN2, HMGN3, HMOX2, HNRNPA1, HNRNPA2B1, HNRNPC, HNRNPDL, HNRNPH3, HNRNPK, HNRNPR, HORMAD1, HP1BP3, HPGD, HPN, HPRT1, HRAS, HSBP1, HSBP1L1, HSCB, HSD17B8, HSDL2, HSP90AA1, HSP90AB1, HSP90B1, HSPA14, HSPA4L, HSPB1, HSPD1, HSPE1, HSPH1, HYCC1, HYI, HYPK, ICA1, ICAM2, ICAM3, ID2, IDH3G, IER3IP1, IFI30, IFI35, IFI6, IFT25, IFT27, IFT38, IFT43, IFT57, IFT80, IFT81, IFT88, IGF1, IGFBP7, IGSF6, IK, IL18, IL1R2, IL33, ILF3, IMMP1L, IMMT, IMP4, IMPDH2, INS, INTS8, IPO5, IQCE, IQGAP2, IRF2, IRF3, ISCA1, ISG20, ISG20L2, ISOC2, ITGA4, ITGB1BP1, ITM2B, ITSN2, IZUMO2, IZUMO3, IZUMO4, JAK1, JAM2, JMJD1C, JOSD2, JPT1, JTB, KARS1, KAT6B, KAT7, KCTD19, KDM5B, KHDRBS3, KHK, KIAA0586, KIAA2012, KIF15, KIF21A, KIF2A, KIF2C, KIF9, KIZ, KLB, KLF5, KLHDC9, KLK8, KLRB1, KMT2C, KMT2E, KNG1, KNL1, KNOP1, KNSTRN, KRAS, KRT10, KRT17, KRT18, KRT19, KRT7, KRTCAP2, KRTCAP3, KRTDAP, KTN1, KYAT3, LACTB, LAMP2, LAMTOR2, LAMTOR4, LAMTOR5, LANCL1, LAPTM4A, LARP1B, LARP7, LAT, LBP, LBR, LCA5, LCA5L, LCN2, LCORL, LDB2, LDHAL6A, LEAP2, LEPROTL1, LGALS1, LGALS2, LGALS3, LGALS4, LGALS8, LIG1, LIN37, LMAN2, LMBR1, LMNA, LMNB2, LMNTD2, LMO7, LNPK, LOXL1, LPGAT1, LPIN2, LPP, LRP11, LRRC23, LRRC27, LRRC28, LRRC36, LRRC43, LRRC69, LRRC7, LRRC72, LRRC74A, LRRCC1, LRRFIP1, LRRFIP2, LRRIQ3, LSM14A, LSM3, LSM5, LSM6, LSM8, LSP1, LTC4S, LTF, LTN1, LY96, LYAR, LYPD2, LYPD4, LYPLA1, LYRM7, LYVE1, LYZ, LZIC, MACO1, MACROD1, MACROD2, MAD2L2, MAEL, MAGOH, MAL, MALSU1, MAMDC4, MAN2B1, MAN2B2, MANF, MAP1LC3A, MAP2K2, MAP4K1, MAP7D1, MARCO, MATR3, MBD1, MBNL1, MCC, MCPH1, MCRIP2, MCTS1, MCUB, MDH1B, MDH2, MEA1, MEAF6, MED29, MEF2A, MEF2C, MEIG1, MEIKIN, METTL26, METTL3, METTL5, MFAP1, MFAP5, MFF, MFSD11, MGAT4D, MGLL, MGP, MGST2, MGST3, MIA2, MICAL1, MICOS10, MICU2, MIER1, MIF, MIIP, MILR1, MIOS, MIOX, MIPEP, MITD1, MKI67, MKRN1, MLEC, MLF1, MLLT10, MMP23B, MNMIP1, MNS1, MOB3C, MOBP, MOCS2, MOK, MORF4L1, MORN2, MORN3, MORN5, MOSPD3, MPC2, MPHOSPH8, MPZL1, MRAS, MRGBP, MROH1, MRPL11, MRPL12, MRPL13, MRPL2, MRPL20, MRPL21, MRPL22, MRPL24, MRPL30, MRPL39, MRPL47, MRPL51, MRPL52, MRPL55, MRPL58, MRPS18C, MRPS22, MS4A1, MS4A13, MS4A5, MS4A7, MSL3, MSMB, MSN, MSR1, MSRB3, MT-CO1, MT-CO3, MTCH2, MTDH, MTF2, MTFR1, MTPN, MUSTN1, MVB12A, MYCBPAP, MYDGF, MYL6, MYL6B, MZB1, MZT2B, NAA10, NAA38, NABP1, NACA, NAF1, NAP1L1, NAP1L4, NAPG, NAPRT, NAPSA, NARF, NASP, NBN, NBR1, NCAPG, NCAPG2, NCF2, NCOR1, NDC80, NDFIP1, NDRG3, NDUFA1, NDUFA11, NDUFA12, NDUFA13, NDUFA2, NDUFA3, NDUFA6, NDUFA7, NDUFA8, NDUFA9, NDUFAB1, NDUFAF1, NDUFAF3, NDUFAF6, NDUFAF8, NDUFB10, NDUFB11, NDUFB2, NDUFB4, NDUFB5, NDUFB6, NDUFB7, NDUFB8, NDUFB9, NDUFC1, NDUFC2, NDUFS2, NDUFS4, NDUFS6, NDUFS7, NDUFS8, NDUFV1, NDUFV2, NDUFV3, NEDD8, NEK1, NEK2, NELFE, NENF, NFIB, NFIC, NFIX, NFKBIA, NGDN, NHP2, NIFK, NKG7, NKTR, NMB, NME4, NME5, NME7, NME8, NMRAL1, NMRK1, NOC4L, NOL7, NOL8, NOP53, NOP58, NOSTRIN, NPC2, NPDC1, NPL, NPM1, NPM3, NPY, NQO2, NR2C2AP, NR3C1, NRDC, NRG4, NSA2, NSD1, NSMCE1, NSRP1, NT5C, NT5C1B, NT5DC4, NUB1, NUCB2, NUCKS1, NUCLEOLIN, NUDC, NUDCD3, NUDT14, NUDT21, NUDT22, NUDT5, NUF2, NUP133, NUP35, NUP50, NUP88, NUPR2, NUSAP1, OAZ1, OAZ3, OCIAD2, ODF2, OGN, OPTN, ORC6, OSBP2, OSBPL10, OSBPL1A, OSBPL8, OSCP1, OSGEP, OST4, OSTF1, OSTN, OTUB2, OXR1, OXSR1, PA2G4, PABIR3, PABPC1, PABPN1, PACRG, PACRGL, PAFAH1B1, PAFAH1B3, PAIP2, PAK1IP1, PAK3, PAM16, PAPOLA, PAQR5, PARK7, PARVG, PBK, PBRM1, PCK1, PCM1, PCMT1, PCMTD2, PCNA, PCOLCE, PCSK1N, PCYT1A, PDCD5, PDCL2, PDGFD, PDHB, PDIA3, PDIA4, PDLIM4, PDPK1, PDSS1, PDZK1IP1, PEBP4, PEMT, PERP, PET100, PEX12, PEX16, PFDN2, PFDN4, PFDN5, PFDN6, PFN1, PFN4, PGAM2, PGLS, PGLYRP1, PGS1, PHACTR1, PHF10, PHF14, PHF20, PHF6, PHF7, PHTF1, PHYH, PI16, PI3, PIAS2, PICALM, PIGF, PILRA, PINX1, PIR, PITPNB, PITPNM2, PKHD1L1, PKIB, PKMYT1, PLA2G1B, PLA2G5, PLA2G7, PLAAT1, PLAAT5, PLAC8L1, PLAC9, PLBD1, PLCZ1, PLEK, PLEKHA5, PLIN2, PLTP, PMFBP1, PMP22, PNISR, PNKP, PNLDC1, PNLIPRP1, PNLIPRP2, PNPLA4, POC1A, POLB, POLD3, POLE3, POLR1H, POLR2F, POLR2G, POLR2I, POLR2J, POLR2L, POLR3C, PON3, PPDPF, PPIA, PPIG, PPIH, PPIL2, PPIL6, PPM1G, PPM1K, PPP1R12A, PPP1R14A, PPP1R14B, PPP1R14D, PPP1R1A, PPP1R2, PPP1R36, PPP1R42, PPP2R1B, PPP2R3C, PPP3CC, PPP4R3B, PQBP1, PRC1, PRDX1, PRDX2, PRDX4, PRDX5, PRDX6, PRELID1, PRG4, PRKAR1B, PRKAR2A, PRM1, PRM2, PRMT1, PROCA1, PRODH2, PRPF40A, PRPF40B, PRR27, PRRC2C, PRRX1, PRSS2, PRSS37, PRSS57, PRTFDC1, PRTN3, PSD3, PSENEN, PSIP1, PSMA2, PSMA3, PSMA4, PSMA5, PSMA6, PSMA7, PSMB1, PSMB10, PSMB2, PSMB3, PSMB4, PSMB8, PSMB9, PSMC1, PSMC2, PSMC3, PSMC3IP, PSMC5, PSMC6, PSMD11, PSMD12, PSMD14, PSMD4, PSMD8, PSME1, PSME2, PSME3, PSME3IP1, PSMG1, PSMG2, PSMG4, PSTK, PSTPIP1, PTGDS, PTGR1, PTN, PTOV1, PTP4A1, PTP4A2, PTPDC1, PTPMT1, PTPN18, PTPN20, PTPN6, PTPRC, PTPRE, PTTG1, PTTG1IP, RAB10, RAB11A, RAB12, RAB14, RAB24, RAB2A, RAB2B, RABAC1, RABEPK, RABGGTA, RABIF, RAC1, RAD23A, RALA, RALBP1, RALGPS2, RALY, RAMP2, RAN, RANBP1, RANGRF, RARRES2, RASA3, RASGRP2, RBL2, RBM25, RBM27, RBM39, RBM8A, RBMS1, RBP1, RBP2, RBP4, RBP7, RBPMS, RBX1, RCC1, RDH11, RDX, REC8, REEP3, REL, RENBP, RER1, RETN, RETNLB, REXO1, REXO2, RFC1, RFC4, RFESD, RFXANK, RGS12, RGS22, RIBC2, RIIAD1, RIOK3, RMDN2, RNASEH2A, RNASEH2B, RNASEH2C, RNASEK, RNASET2, RNF10, RNF13, RNF130, RNF138, RNF168, RNF181, RNF216, RNF32, RNF38, RNF6, RNH1, RNMT, ROPN1, ROPN1L, RPAIN, RPGRIP1, RPL10, RPL10A, RPL11, RPL12, RPL13A, RPL14, RPL18, RPL18A, RPL19, RPL22L1, RPL23, RPL23A, RPL24, RPL26, RPL26L1, RPL27, RPL27A, RPL28, RPL3, RPL30, RPL31, RPL34, RPL35, RPL36, RPL37, RPL37A, RPL38, RPL4, RPL7A, RPL8, RPL9, RPLP0, RPLP1, RPLP2, RPN2, RPP21, RPP30, RPS11, RPS12, RPS13, RPS14, RPS15, RPS15A, RPS16, RPS17, RPS18, RPS19, RPS2, RPS20, RPS21, RPS23, RPS24, RPS25, RPS27, RPS27A, RPS27L, RPS28, RPS29, RPS3, RPS3A, RPS4X, RPS5, RPS6, RPS7, RPS8, RPS9, RPSA, RRBP1, RRP1B, RRP9, RSF1, RSL1D1, RSPH1, RSPH14, RSPH3, RSPH9, RSRC2, RTF1, RTF2, RTN3, RTN4IP1, RUFY1, RUFY2, RUVBL2, RWDD1, RWDD4, RXYLT1, S100A1, S100A11, S100A12, S100A13, S100A2, S100A4, S100A6, S100A8, S100A9, S100P, SAFB2, SAMD12, SAMD4A, SAMM50, SAP18, SARAF, SARNP, SAT1, SAT2, SAXO6, SBDS, SBSN, SBSPON, SCAF11, SCCPDH, SCEL, SCFD1, SCGB3A1, SCGB3A2, SCLT1, SCML4, SCOC, SCYL1, SDAD1, SDC2, SDCCAG8, SDHB, SDSL, SEC11C, SEC14L1, SEC61B, SEC61G, SEC62, SEC63, SECISBP2, SELENBP1, SELENOF, SELENOH, SELENOK, SELENOS, SELENOV, SELENOW, SEM1, SENP6, SERBP1, SERF2, SERHL2, SERPINA1, SERPINA12, SERPINF1, SETD3, SF3B2, SF3B6, SFPQ, SFTA2, SFTPC, SGCA, SGF29, SH3BGRL3, SH3BP4, SH3GL3, SH3GLB1, SH3RF2, SHARPIN, SHCBP1L, SHTN1, SIN3B, SIVA1, SKA2, SKIC8, SKP1, SLC16A11, SLC16A7, SLC16A9, SLC17A3, SLC20A1, SLC22A6, SLC25A13, SLC25A3, SLC25A33, SLC35C1, SLC37A1, SLC38A9, SLC44A4, SLC4A2, SLC4A7, SLC67A1, SLCO6A1, SLIRP, SLMAP, SLTM, SLX1A, SMAP1, SMAP2, SMARCC2, SMC2, SMC3, SMC5, SMC6, SMCHD1, SMDT1, SMIM11, SMIM14, SMIM20, SNAP29, SNAPC1, SNCA, SNCG, SNF8, SNRPB, SNRPD1, SNRPD3, SNRPE, SNRPF, SNRPN, SNX10, SNX14, SNX2, SNX6, SOCS7, SOD1, SOD2, SON, SP110, SPA17, SPACA1, SPACA3, SPACA7, SPAG16, SPAG17, SPAG4, SPAG8, SPARCL1, SPATA1, SPATA16, SPATA17, SPATA18, SPATA19, SPATA24, SPATA3, SPATA33, SPATA4, SPATA6, SPATA6L, SPATA7, SPATS2, SPC25, SPCS1, SPCS3, SPEF2, SPINK5, SPINK8, SPMAP2, SPMIP10, SPMIP8, SPP2, SPRYD7, SPTBN1, SRBD1, SREK1, SREK1IP1, SRFBP1, SRI, SRM, SRP14, SRP19, SRP54, SRP72, SRPK1, SRPK2, SRPRA, SRRM1, SRRM2, SRSF11, SRSF2, SRSF5, SRSF7, SSB, SSR4, SSX2IP, ST6GALNAC2, ST7, STAB1, STAM, STAP1, STAP2, STARD6, STAT1, STAT4, STK17A, STK39, STMN1, STOML2, STPG1, STRBP, STT3B, STX8, STXBP2, STYX, STYXL1, SUCLG1, SUDS3, SUGT1, SULT2B1, SUMO2, SUN3, SUN5, SUPT20H, SUPT3H, SUPT4H1, SURF2, SUZ12, SVIP, SWI5, SYCE1, SYCE2, SYCE3, SYCN, SYCP2, SYCP3, SYNCRIP, SYNGR1, SYNGR4, SYNRG, SYT1, TACC3, TAF10, TAF11, TAF12, TAF1D, TALDO1, TAPBP, TASP1, TATDN1, TAX1BP1, TBATA, TBC1D12, TBC1D15, TBC1D21, TBC1D5, TBCA, TBCB, TBL1X, TCEA1, TCERG1, TCF25, TDRD12, TECR, TEKT1, TEKT2, TEKT3, TEKT5, TESC, TESMIN, TEX22, TEX26, TEX29, TEX30, TEX35, TEX9, TFAM, TFB1M, TFDP2, TFF3, TFPI, TFPI2, TGS1, THAP3, THEM5, THOC2, THUMPD3, THYN1, TIMCC, TIMD4, TIMP1, TIMP2, TJP1, TJP3, TKT, TLE4, TLK1, TLN1, TM4SF5, TM9SF2, TMBIM4, TMBIM6, TMCO2, TMCO5A, TMEM126A, TMEM134, TMEM144, TMEM147, TMEM176A, TMEM176B, TMEM190, TMEM191C, TMEM205, TMEM208, TMEM217, TMEM225B, TMEM232, TMEM247, TMEM256, TMEM258, TMEM269, TMEM270, TMEM38B, TMEM41B, TMEM50B, TMEM54, TMEM59, TMEM89, TMEM91, TMF1, TMIGD1, TMOD3, TMPO, TMSB10, TMSB4X, TNFRSF4, TNFSF10, TNFSF13B, TNNI2, TNNT2, TNP1, TNP2, TNRC6B, TOLLIP, TOMM20L, TOMM22, TOMM34, TOMM6, TOMM7, TOP1, TOP2A, TOX4, TP53TG5, TPD52L2, TPGS2, TPM1, TPM2, TPPP2, TPR, TPRKB, TPT1, TPX2, TRAF3IP3, TRAM1, TRAPPC12, TRAPPC2, TRAPPC2L, TRAPPC3, TRAPPC6A, TRAPPC6B, TRAPPC8, TREM2, TRIM36, TRIM37, TRIP11, TRIP12, TRIQK, TRMT112, TRNAU1AP, TRPV2, TSACC, TSG101, TSGA10, TSGA10IP, TSKS, TSLIG1, TSNAXIP1, TSPAN16, TSPAN32, TSPAN8, TSPO2, TSSK4, TSTD3P, TTC12, TTC23, TTC23L, TTC29, TTC3, TTC39A, TTR, TTYH1, TUBA8, TUSC3, TWF1, TXN, TXNDC17, TXNDC5, TXNDC8, TXNL1, TXNRD1, TYMP, TYROBP, U2AF1, U2SURP, UBA52, UBAP2, UBB, UBE2A, UBE2B, UBE2C, UBE2D2, UBE2F, UBE2H, UBE2J1, UBE2K, UBE2N, UBE2O, UBE2Q2, UBE2U, UBL5, UBL7, UBN1, UBR7, UBXN1, UBXN11, UBXN4, UBXN6, UBXN8, UCHL3, UCHL5, UFD1, UFL1, UIMC1, ULK4, UMOD, UPF3B, UPK1A, UPK3A, UPP1, UPP2, UROD, USO1, USP1, USP15, USP16, USP2, USP47, USP50, USP8, USPL1, UVRAG, UXT, VAMP3, VAMP4, VAMP5, VAPA, VARS1, VBP1, VDAC2, VDAC3, VIM, VPREB3, VPS13A, VPS13C, VPS28, VPS36, VPS4A, VRK1, VRK3, VSIG1, VSIG2, VTI1B, VWA3B, WAPL, WAS, WASHC3, WASL, WBP11, WBP2, WBP4, WDFY1, WDPCP, WDR31, WDR48, WDR49, WDR74, WDR93, WFDC2, WRN, XCL1, XRN1, XRN2, YAF2, YBX1, YEATS4, YIF1A, YIPF6, YJEFN3, YKT6, YPEL1, YPEL2, YWHAZ, ZBBX, ZC3H10, ZC3H11A, ZC3H14, ZC3H15, ZCCHC17, ZCRB1, ZCWPW2, ZDHHC19, ZDHHC3, ZFAND2A, ZFAND3, ZFAND5, ZFAND6, ZFP91, ZFYVE1, ZKSCAN1, ZMYND10, ZMYND12, ZNF268, ZNF329, ZNF385B, ZNF451, ZNF585A, ZNF593, ZNF706, ZNHIT1, ZNRF1, ZPBP, ZPBP2, ZRANB2, ZWINT
Column: elife-70692-supp3.xlsx-table4E-geneR1A_uniq

Genes (1211): AAMDC, ABCA10, ABCF1, ACADM, ACAP1, ACAP2, ACAT1, ACBD3, ACOT13, ACP1, ACTB, ACTR1A, ADAM15, ADCY4, ADD3, ADGRE3, ADIRF, ADRM1, AGER, AHSP, AIF1, AIMP1, AK1, AKAP9, AKR1A1, AKR1E2, ALAS2, ALDH2, ALDH7A1, ALDOA, ALG3, ALG5, ALKBH7, ALOX5AP, AMDHD2, ANAPC11, ANAPC15, ANKRD12, ANKRD35, ANO6, ANP32A, ANP32B, ANTKMT, ANTXR2, ANXA1, ANXA2, AP2S1, APLP2, APOA2, APOC1, APOC3, APOE, APOH, APPL1, ARB2A, AREG, ARHGAP15, ARHGAP29, ARID4A, ARID4B, ARID5B, ARL13B, ARL6IP4, ARPC1B, ARPC2, ARPC3, ARPC4, ARPC5L, ARPP21, ASAP1, ASL, ASPSCR1, ATG16L2, ATG3, ATP2B1, ATP5F1A, ATP5F1D, ATP5F1E, ATP5IF1, ATP5MC1, ATP5MC3, ATP5MF, ATP5MG, ATP5MK, ATP5PF, ATP5PO, ATP6V0B, ATP6V0C, ATP6V1C2, ATP8B4, ATRAID, AUP1, AURKAIP1, AZU1, BAG6, BARD1, BAX, BAZ1A, BAZ2B, BBX, BCAM, BCAP29, BCL2A1, BCL7C, BCLAF1, BDP1, BET1, BEX2, BIRC3, BLOC1S1, BLVRA, BLVRB, BNIP2, BOLA2B, BPI, BRI3, BRK1, BRMS1, BSCL2, BSG, BTF3, C1QA, C3, CA4, CALCOCO2, CALD1, CALM1, CALM3, CALML4, CALR, CAMP, CAMTA1, CANX, CAPG, CARD19, CARD9, CAST, CBLC, CCAR1, CCDC107, CCDC125, CCDC186, CCDC25, CCDC34, CCDC69, CCDC91, CCDC97, CCL14, CCL15, CCL27, CCL5, CCND1, CCND2, CCNL1, CCPG1, CCSER2, CCT2, CCT3, CCT8, CD19, CD2AP, CD37, CD38, CD3D, CD44, CD47, CD55, CD58, CD63, CDADC1, CDC20, CDC42, CDC5L, CDKN3, CELF4, CEP112, CEP164, CEP170, CFAP36, CFD, CFDP1, CFP, CGA, CHCHD1, CHCHD10, CHCHD5, CHCHD6, CHCHD7, CHD2, CHGB, CHI3L1, CHID1, CHIT1, CHMP2A, CHPT1, CHRNE, CHURC1, CIB1, CIRBP, CIRSR, CKB, CKMT1A, CLASRP, CLEC2B, CLEC4E, CLEC5A, CLIC3, CLU, CNBP, CNIH4, CNPY2, COL17A1, COMMD6, COMMD7, COPE, COPS6, COPS9, CORO1A, COXFA4, CPB1, CPNE3, CRELD2, CRIP1, CRYBA4, CSF2RA, CSF3R, CSNK1A1, CSNK2B, CST3, CST6, CSTB, CSTF2, CTNNBL1, CTSH, CTSW, CUTA, CUX1, CXCL11, CXCL12, CXCL8, CXCL9, CYRIB, CYTH2, DAB2, DAD1, DALRD3, DAPL1, DBI, DCN, DCTN3, DDAH2, DDRGK1, DDX21, DDX39B, DDX46, DECR1, DEK, DENND3, DERL3, DHDH, DHRS7, DHX29, DHX36, DIXDC1, DKC1, DMKN, DNAJC15, DNAJC17, DNAJC19, DNAJC21, DNAJC3, DNAJC4, DNAJC7, DNASE1L3, DNLZ, DNMT1, DPP7, DRAP1, DRC12, DSCC1, DSTN, DUT, DYNLT2B, EAF2, ECH1, ECI2, ECM1, ECSCR, EDF1, EEF1B2, EEF1D, EEF1G, EEF2K, EEF2KMT, EGFL7, EIF1, EIF1AX, EIF2AK4, EIF3C, EIF3D, EIF3F, EIF3G, EIF3H, EIF3I, EIF3K, EIF3L, EIF3M, EIF4A1, EIF4B, EIF5, EIF6, ELANE, ELOB, ELOC, EMC9, EMG1, EMP2, EMP3, ENO2, ERCC1, ERGIC3, ERLEC1, ERP44, ESD, ETFA, ETFB, ETHE1, EXOSC8, EZR, F13A1, FABP1, FABP5, FAM133B, FAM13A, FAM13C, FAM162A, FAM25A, FAM3C, FAU, FBL, FBXO9, FCER1G, FCGBP, FCGRT, FDPS, FDX1, FERMT2, FIBP, FIS1, FKBP11, FKBP1A, FKBP2, FKBP5, FLOT1, FLT1, FNBP1L, FOXP1, FRG1, FST, FTH1, FTL, FUCA1, FUS, FXN, FXYD1, FXYD2, FXYD3, FXYD4, FXYD5, FYB1, FYRD1, GALT, GAP43, GAPDH, GATC, GBA1, GBP5, GCA, GCH1, GHITM, GK, GLRX, GMFG, GNG5, GNPDA1, GOLGA4, GOLM2, GPATCH11, GPATCH4, GPCPD1, GPI, GPS2, GPT, GPX4, GRB2, GRK2, GSK3B, GSN, GSPT1, GSTM3, GSTO1, GTF2A2, GTF2F1, GTF2H4, GTF3A, GUCA2B, GUK1, GZMA, GZMM, HAX1, HBEGF, HBQ1, HCST, HDDC2, HECTD1, HEXA, HEXB, HIGD1B, HIKESHI, HINT1, HINT2, HK3, HMGB2, HMGN2, HNRNPA1, HNRNPA2B1, HNRNPC, HNRNPDL, HNRNPH3, HNRNPR, HOOK3, HRAS, HSBP1, HSBP1L1, HSD17B8, HSDL2, HSP90AA1, HSP90AB1, HSP90B1, HSPB1, HSPD1, HSPE1, HYI, HYPK, ICAM3, IDH3G, IFI30, IFI6, IFT25, IGF1, IGFBP5, IGSF6, IL17B, IL18, IL1R2, IL3RA, IMMP1L, IMP4, IMPA2, IMPDH2, INPP5F, IRF2, ISG20, ITGA6, ITGB1BP1, ITM2B, JAM2, JMJD1C, JPT1, KARS1, KDM6B, KIF2A, KIF5B, KLC3, KLF5, KLK8, KLRB1, KMT2E, KNG1, KRAS, KRT10, KRT17, KRT18, KRT7, KRTCAP2, KRTCAP3, KRTDAP, KTN1, LACTB, LAG3, LAMP2, LAMTOR2, LAMTOR4, LAMTOR5, LAPTM4A, LAT, LBP, LBR, LCN2, LCP1, LEAP2, LEPROTL1, LGALS1, LGALS2, LGALS3, LGALS4, LIN37, LMBR1, LMNA, LMO7, LPCAT2, LRRFIP1, LRRFIP2, LSM5, LTC4S, LTF, LTO1, LY96, LYAR, LYG1, LZIC, MACROD1, MALSU1, MAN2B1, MAP1LC3A, MAP2K2, MAP7D2, MARCO, MBNL1, MBOAT2, MCEMP1, MCTS1, MCUB, MDH1, MDH2, MDK, MED25, METAP2, METTL25, METTL26, METTL5, MGLL, MGP, MGST3, MIA2, MICOS10, MICU2, MIER1, MIF, MIOS, MITD1, MKI67, MMP8, MMP9, MOB3C, MOCS2, MORF4L1, MOSPD3, MPC2, MPHOSPH8, MRAS, MRPL11, MRPL2, MRPL21, MRPL22, MRPL24, MRPL30, MRPL39, MRPL47, MRPL51, MRPL52, MRPL55, MRPS16, MRPS18C, MS4A7, MSMB, MSRB3, MTCH2, MTDH, MTF2, MTIF3, MUSTN1, MVB12A, MYCBPAP, MYH11, MYL3, MYL6, MYL6B, MZB1, MZT2B, NAA10, NAA38, NABP1, NACA, NAMPT, NANS, NAP1L1, NAP1L4, NAPG, NAPRT, NAPSA, NASP, NBN, NCF2, NCOR1, NDFIP1, NDUFA1, NDUFA11, NDUFA12, NDUFA13, NDUFA2, NDUFA3, NDUFA6, NDUFA7, NDUFA8, NDUFAB1, NDUFAF3, NDUFAF6, NDUFAF8, NDUFB10, NDUFB11, NDUFB2, NDUFB4, NDUFB6, NDUFB7, NDUFB8, NDUFB9, NDUFC1, NDUFC2, NDUFS2, NDUFS4, NDUFS6, NDUFS7, NDUFS8, NDUFV1, NDUFV2, NDUFV3, NEDD8, NELFE, NFIB, NFIC, NFKBIA, NFU1, NHP2, NIFK, NKG7, NKIRAS1, NMB, NMRAL1, NNAT, NOC4L, NOL7, NOL8, NOP53, NOP58, NOSTRIN, NPL, NPM1, NPM3, NQO2, NR2C2AP, NR3C1, NRG4, NSMCE1, NSMCE4A, NT5DC4, NUB1, NUCB2, NUCKS1, NUDT21, NUDT22, NUF2, NUPR1, OAZ1, OCIAD2, OGFRL1, OPTN, OSBPL8, OST4, OSTF1, PA2G4, PABPC1, PABPN1, PADI4, PAFAH1B1, PAFAH1B3, PAK1IP1, PALMD, PAM16, PAPOLA, PARK7, PARVG, PBRM1, PCSK1N, PCYT1A, PDCD5, PDE9A, PDHB, PDIA3, PDSS1, PERP, PET100, PEX16, PFDN5, PFDN6, PFN1, PGLS, PGLYRP1, PHACTR1, PHF14, PHGDH, PHYH, PICALM, PILRA, PINX1, PIR, PKHD1L1, PKP3, PLA2G1B, PLA2G7, PLAC9, PLBD1, PLEK, PLEKHA5, PLIN2, PLTP, PNISR, PNKP, PNLIPRP2, PNRC1, POC1A, POLB, POLR1H, POLR2F, POLR2G, POLR2I, POLR2J, POLR2L, PON3, PPDPF, PPFIBP1, PPIA, PPIB, PPIG, PPIH, PPM1G, PPM1K, PPP1R12A, PPP1R14A, PPP1R14B, PPP1R1A, PPP1R2, PPP2R5A, PQBP1, PRAM1, PRDX1, PRDX2, PRDX4, PRDX5, PRDX6, PRELID1, PRELID3A, PRG4, PRMT1, PRRC2C, PRSS57, PRTFDC1, PRTN3, PSENEN, PSIP1, PSMA2, PSMA3, PSMA4, PSMA5, PSMA6, PSMA7, PSMB1, PSMB10, PSMB2, PSMB3, PSMB4, PSMB7, PSMB8, PSMB9, PSMC3, PSMC5, PSMD1, PSMD11, PSMD12, PSMD4, PSMD8, PSME1, PSME2, PSMG1, PSMG4, PSTPIP1, PTGDS, PTGR1, PTOV1, PTP4A2, PTPMT1, PTPN1, PTPN18, PTPN6, PTPRC, PTPRE, PTTG1, PVALB, PYGL, QPCT, R3HDM4, RAB10, RAB11A, RAB14, RAB24, RAB25, RAB2A, RABAC1, RABGGTA, RAD23A, RALA, RALBP1, RALY, RANBP1, RARRES2, RASGRP2, RBM25, RBM39, RBM8A, RBMS1, RBP1, RBP2, RBP4, RBP7, RBPMS, RBX1, RDX, REG1A, RENBP, RER1, RETN, RETNLB, REXO2, RFC1, RHOQ, RIIAD1, RNASEH2B, RNASEH2C, RNASEK, RNASET2, RNF10, RNF130, RNF181, RNF216, RNH1, RNMT, ROCK1, ROMO1, RPAIN, RPL10, RPL10A, RPL11, RPL12, RPL13A, RPL14, RPL18, RPL18A, RPL19, RPL22L1, RPL23, RPL23A, RPL24, RPL26, RPL27, RPL27A, RPL28, RPL29, RPL3, RPL30, RPL31, RPL34, RPL35, RPL36, RPL37, RPL37A, RPL38, RPL4, RPL7A, RPL8, RPL9, RPLP0, RPLP1, RPLP2, RPN2, RPP21, RPP30, RPS11, RPS12, RPS13, RPS14, RPS15, RPS15A, RPS16, RPS17, RPS18, RPS19, RPS2, RPS20, RPS21, RPS23, RPS24, RPS27, RPS27A, RPS27L, RPS28, RPS29, RPS3, RPS3A, RPS4X, RPS5, RPS6, RPS7, RPS8, RPS9, RPSA, RRBP1, RRP1B, RRP9, RSL1D1, RTF1, RTF2, RTN3, RUVBL2, RWDD1, RWDD4, S100A1, S100A11, S100A12, S100A13, S100A2, S100A4, S100A6, S100A8, S100A9, S100P, SAMD12, SAMM50, SAMSN1, SAP18, SARNP, SAT1, SBDS, SBSN, SCEL, SCFD1, SCML4, SDAD1, SDC2, SDHB, SDR16C5, SEC11C, SEC14L1, SEC61B, SEC61G, SEC62, SELENOF, SELENOH, SELENOK, SELENOS, SELENOW, SELL, SEM1, SENP6, SERBP1, SERF2, SERPINA1, SF3B2, SF3B6, SFPQ, SFTA2, SGCA, SGF29, SH3KBP1, SH3YL1, SHARPIN, SHTN1, SIVA1, SKIC8, SLC15A3, SLC16A11, SLC20A1, SLC25A4, SLC35B1, SLIRP, SLMAP, SLTM, SMAP1, SMAP2, SMC3, SMC5, SMC6, SMCHD1, SMDT1, SMIM11, SMIM20, SNCG, SNF8, SNRNP48, SNRPA1, SNRPB, SNRPD1, SNRPD3, SNRPE, SNRPF, SNX10, SNX14, SNX2, SNX6, SOD1, SOD2, SON, SORBS2, SP110, SPARCL1, SPATA6, SPATS2L, SPC25, SPCS1, SPCS3, SPINK5, SPINK6, SPMIP8, SREK1, SREK1IP1, SRFBP1, SRGN, SRI, SRP72, SRPK1, SRPK2, SRRM1, SRRM2, SRSF11, SRSF5, SRSF7, SSB, SSR4, STAP2, STK39, STX8, STXBP2, SUDS3, SUGT1, SULT2B1, SURF2, SUZ12, SVIL, SWI5, SYNCRIP, SYNGR1, SYT1, TACC1, TACC3, TAF10, TAF11, TAF1D, TALDO1, TAPBP, TATDN1, TBC1D7, TBCA, TBCB, TBL1X, TCF25, TCF4, TCIRG1, TECR, TEKT2, TESC, TFDP2, TFF2, TFF3, TFPI, TFPI2, TGFB1, TGS1, THEM5, THOC2, THUMPD3, TIMCC, TIMD4, TIMP1, TJP1, TKT, TLK1, TM4SF5, TM6SF1, TMBIM4, TMEM120A, TMEM126A, TMEM134, TMEM147, TMEM176A, TMEM176B, TMEM208, TMEM256, TMEM258, TMEM50B, TMEM54, TMEM59, TMEM91, TMF1, TMOD3, TMSB10, TMSB4X, TMX4, TNFRSF1B, TNFSF10, TNIP3, TNNI2, TNNT3, TNRC6B, TOMM5, TOMM7, TOP1, TPD52L2, TPM1, TPM2, TPM4, TPR, TPRKB, TPT1, TRA2B, TRAF3IP3, TRAPPC2, TRAPPC6A, TREM2, TRIP6, TRMT112, TRNAU1AP, TRPV2, TSC22D3, TSKS, TSLIG1, TSPAN8, TSPO, TSTD3P, TTC3, TTR, TVP23A, TXN, TXNDC17, TXNL1, TYMP, TYROBP, U2AF1, U2SURP, UBA52, UBB, UBE2A, UBE2C, UBE2D2, UBE2F, UBE2H, UBL5, UBN1, UBXN1, UBXN4, UCHL3, UCHL5, UCP1, UFD1, UPP1, UROD, UTP18, UXT, VAMP3, VASP, VBP1, VIM, VPS13A, VPS28, VPS29, VPS36, VRK1, VSIG2, VTI1A, VTI1B, VTN, WASHC3, WBP4, WDR74, WFDC2, XAF1, XPA, XRN2, YAF2, YBX1, YIF1A, ZC3H10, ZC3H15, ZCCHC17, ZCRB1, ZFAND2A, ZFAND5, ZFP91, ZNF326, ZNF593, ZNF791, ZNHIT1, ZRANB2
Column: elife-70692-supp3.xlsx-table4F-geneR1A_uniq

Genes (85): ANXA1, ARL6IP1, ATP5F1C, ATP5MG, ATP5PD, BAZ1A, C12orf57, CCT4, CD55, CIRBP, CLU, COX4I1, COX5B, CTSC, CTSL, DECR1, DNAJC1, EEF1B2, EIF3M, FCN3, FYB1, GTF3A, HCST, HNRNPA3, HNRNPD, HNRNPDL, HP1BP3, ITM2B, KRT8, LMNA, LMO7, LRRFIP2, LTBP1, MT1A, MYL6, NUCLEOLIN, NUDT22, OCIAD2, OSBPL8, PABPC1, PAK2, PLIN2, PNRC1, POLR2I, PPP1R12A, PQBP1, PRDX5, PRMT1, PSAP, PTGES3, RBM39, REXO2, RNF181, RPL27A, RPL29, RPL32, RPLP0, RPP30, RPS19, RPS24, RPS27A, S100A9, SAA1, SAA2, SEC61G, SEPTIN7, SIVA1, SKP1, SLIRP, SMIM22, SP100, SPCS3, SRSF3, STXBP2, SUB1, SVIL, TAX1BP1, TFF3, TMSB4X, TOP1, TPM1, TPM2, UQCRB, YBEY, YBX1
Column: elife-70692-supp4.csv--gene
Caption: annotation. SpliZsites blindly reidentify known alternative splice sites in ATP5F1C, MYL6, TPM1, and RPS24 (**Supplementary file 4**)  Most variable splice sites (SpliZsites).The most variable splice sites (SpliZsites) for genes with significant alternative splicing in human individual 1 10X data. Each line reports a SpliZsite and contains the coordinates, whether it is an annotated exon, whether it is an exon with known alternative splicing, whether the splice site is in 5′ or 3′ UTR of the gene, and whether the SpliZsite found to be a SpliZsite in mouse lemur and mouse datasets

Paper: PMC8563012 (part 2 of 4)
